Paper: PMC5055578
Gene lists read by software from the paper's tables and supplementary files (Rummagene). Names were converted to human gene symbols, whatever the organism studied; row order is not kept.

Column: 285_2016_Article_986.nxml--Unnamed_0
Caption: SolidWorks for this study. The geometric features of the models are presented in Fig. **1**  Geometric features of the phantom models analysed in this study, with maximum peak shear stress and time-averaged wall shear stress (TAWSS), and percentage of flow diverted into the false lumen. The flow into the false lumen is calculated at peak systolePTC1C2C3C4C5C6
Genes (6): C2, C3, C4A, C5, C6, F2
